Gene lists read by software from the paper's tables and supplementary files (Rummagene). Names were converted to human gene symbols, whatever the organism studied; row order is not kept.

Genes (14): ATM, SHPRH, ZBTB38, NFKBIE, SLCO1B1, DCAF12L2, MAU2, FUBP1, U2AF2, FBXL16, PRG4, DUOXA1, TAAR6, ITGA2B
Column: leu2013127a.nxml--Gene
Caption: exome sequencing7 and we found one additional somatic de novo SNV (c.G566C:p.R189T) in ATM (**Table 1**)  Somatic point mutations in all time-point samplesFUBP1PRG4ZBTB38NFKBIETAAR6SHPRHATMSLCO1B1DUOXA1FBXL16ITGA2BMAU2U2AF2DCAF12L2

Paper: PMC3865532
